Paper: PMC11739168
Source: Rummagene, which extracts columns of genes from supplementary tables. Genes are given as human symbols even where the study used another organism, and not in the table's order.

Column: DataSheet1.docx-0-Antibodies
Genes (7): CD8A, CD40, CD44, CD4, CD80, CD86, PTPRC
